Paper: PMC5407294
Gene lists read by software from the paper's tables and supplementary files (Rummagene). Names were converted to human gene symbols, whatever the organism studied; row order is not kept.

Column: v1.xml-Table_1-Unnamed_2
Genes (8): CCL2 CCL20 CXCL10 IL1A IL23A SLAMF7 SUCNR1 TNFSF15

Column: v1.xml-Table_1-Unnamed_5
Genes (9): CCL2 CCRL2 IFI44 IL1A IRAK2 SEMG1 SLAMF7 SUCNR1 TNFSF15
